Source: Rummagene, which extracts columns of genes from supplementary tables. Genes are given as human symbols even where the study used another organism, and not in the table's order.

Genes (44): PPT2, LYPLAL1, PLA2G6, ABHD13, ABHD6, FASN, RBBP9, DPP8, DDHD2, ABHD10, PREP, ABHD11, ABHD12, LYPLA1, PPME1, NCEH1, FAAH, PLA2G15, PAFAH1B3, CTSA, DPP9, PGAP1, QRSL1, PARL, ABHD16A, APEH, LYPLA2, PNPLA8, LIPE, ACOT2, PNPLA7, ACHE, PAFAH1B2, PREPL, PRCP, IAH1, ABHD17B, DPP7, LACTB, HTRA2, PNPLA6, PLAT, PAFAH2, ESD
Column: v1.xml-Table_4-Serine_hydrolases_enriched_in_probe_vs_no-probe_treated_samples

Genes (15): CTSA, DDHD2, ABHD6, FASN, PNPLA2, ESD, PLA2G6, PREP, LYPLA1, PLA2G15, PPME1, PAFAH2, LYPLAL1, ABHD11, LYPLA2
Column: v1.xml-Table_4-Unnamed_2

Paper: PMC3984011
